Source: Rummagene, which extracts columns of genes from supplementary tables. Genes are given as human symbols even where the study used another organism, and not in the table's order.

Genes (23): EIF4G1, HTATSF1, XRCC5, KPNA3, AP2B1, SLC3A2, XRCC6, CASP3, SPN, LDHA, TFRC, KARS1, GPI, IPO5, ACTB, VCL, MSN, SNRPB, RANBP1, DCAF1, PSMB6, LCK, PPP2R2A
Column: v1.xml-Table_2-Gene_Symbol

Paper: PMC3358407
